Gene lists read by software from the paper's tables and supplementary files (Rummagene). Names were converted to human gene symbols, whatever the organism studied; row order is not kept.

Genes (25): APP CD63 CTSL FBRSL1 IGFN1 INTS1 ITGA5 JUN MTCL1 MYL11 MYO10 NKTR NPY4R RASSF5 RLIG1 RRM2 S100A16 SDCBP SEC14L1 SLC6A12 STAU1 TAOK1 TIMP3 TM4SF1 TUBB2A
Column: ijms-23-09939.nxml--Up-Regulated
Caption: higher. A comparison of the top 20 regulated proteins per treatment is shown in **Table 2**  Top 10 up- and down-regulated proteins after TcdA, TcdB and TcnA treatment. Bold: proteins that are regulated in more than one treatment conditionProtein IDC7orf25TNNI2ABCD2SMU1C1QTNF6MIFCCDC129SCAF4NUDT9HSP90AB2PCDC42EP1RND3YAP1CDC42EP2CYR61TPM2TPM3F3SLC1A3TPM1CLDN1AFAP1FHL2MPRIPSTAT3PRKCI

Genes (24): ABCD2 AFAP1 C1QTNF6 C7orf25 CCN1 CDC42EP1 CDC42EP2 CLDN1 F3 FHL2 ITPRID1 MIF MPRIP NUDT9 PRKCI RND3 SCAF4 SLC1A3 SMU1 STAT3 TNNI2 TPM1 TPM2 TPM3
Column: ijms-23-09939.nxml--Unnamed_5

Paper: PMC9456407
